Paper: PMC11751337
Source: Rummagene, which extracts columns of genes from supplementary tables. Genes are given as human symbols even where the study used another organism, and not in the table's order.

Column: 41598_2025_Article_86338.nxml-Table_1-Gene_names
Genes (10): ARG1, ARGFX, DAOA, DEFA3, FLNA, HBB, INTS2, OPN4, RPS25, TXN
